Gene lists read by software from the paper's tables and supplementary files (Rummagene). Names were converted to human gene symbols, whatever the organism studied; row order is not kept.

Genes (6): SIRT1, TET1, SCAND3, ZNF142, TACC2, PIEZO1
Column: 41467_2018_7953_MOESM1_ESM.docx-1-Gene
Caption: severe, progressive microcephaly on the background of a more general failure-to-thrive. Patients 9 and **1**  Supplementary Information

Paper: PMC6372652
